Paper: PMC7378228
Gene lists read by software from the paper's tables and supplementary files (Rummagene). Names were converted to human gene symbols, whatever the organism studied; row order is not kept.

Column: 41598_2020_68129_MOESM1_ESM.xlsx-RefFinder_ranking_-_PFC-Comprehensive_ranking; 41598_2020_68129_MOESM1_ESM.xlsx-RefFinder_ranking_-_PFC-Unnamed_3; 41598_2020_68129_MOESM1_ESM.xlsx-RefFinder_ranking_-_PFC-Unnamed_5; 41598_2020_68129_MOESM1_ESM.xlsx-RefFinder_ranking_-_PFC-Unnamed_7; 41598_2020_68129_MOESM1_ESM.xlsx-RefFinder_ranking_-_PFC-Unnamed_9; and 71 more
Caption: Supplementary information
Genes (10): B2M, TBP, PPIA, ATP5F1B, TOP1, UBC, EIF4A2, PUM1, ACTB, UBE2D2

Column: 41598_2020_68129_MOESM1_ESM.xlsx-RefFinder_ranking_-_PFC-Unnamed_51; 41598_2020_68129_MOESM1_ESM.xlsx-RefFinder_ranking_-_CB-Unnamed_49; 41598_2020_68129_MOESM1_ESM.xlsx-Ranking_-_PFC-Comprehensive_ranking; 41598_2020_68129_MOESM1_ESM.xlsx-Ranking_-_PFC-Unnamed_3; 41598_2020_68129_MOESM1_ESM.xlsx-Ranking_-_PFC-Unnamed_5; and 29 more
Caption: Supplementary information
Genes (11): ATP5F1B, UBE2D2, GAPDH, PUM1, UBC, EIF4A2, ACTB, TBP, TOP1, PPIA, B2M
